Gene lists read by software from the paper's tables and supplementary files (Rummagene). Names were converted to human gene symbols, whatever the organism studied; row order is not kept.

Genes (85): IL6 IRAK2 LSS NOG HERPUD1 SCD NCOA7 ETV5 JUN SLC7A1 CCNL1 SRPK2 FOSB DDIT3 ITGA2 ACLY GEM INSIG1 IL11 DUSP1 CLCN7 DHCR7 ADAMTS1 SYVN1 TGIF1 B3GALNT1 FICD SIAH2 SGIP1 CREB5 ENC1 PPP1R15A ATF3 GPT2 PTGS2 PPP1R3C RND3 FZD2 BMP2 DUSP10 SLC25A1 LURAP1L IL1B SMOX E2F7 ST3GAL6 IL1A NFIL3 PLEKHF1 MXD1 CEBPB NDRG1 ADIPOR2 ITPRIP RCAN1 NFKBIZ MTHFD2 IER3 LDLR SLC25A25 DNAJB9 SERPINE1 CBS FADS2 VEGFA CEBPG SAMD4A HMOX1 SQSTM1 STX3 MT1F SLC38A1 FADS1 FASN ZBTB21 TRIB3 CTH PLAT SLC3A2 ASNS INHBE SLC6A15 ETS2 LPIN1 SGK1
Column: 2049-3002-1-3.nxml--symbol
Caption: We have shown before that simultaneous ablation of SREBP**1**  Genes regulated in response to combined silencing of SREBP1 and SREBP2PTGS2SERPINE1DDIT3FOSBBMP2PPP1R15ASGK1IL11DUSP1RCAN1E2F7VEGFAITPRIPATF3TRIB3PLEKHF1PLATASNSINHBEJUNCTHHERPUD1MTHFD2IL6NDRG1CREB5ETS2ZNF295IL1AGPT2SLC3A2IRAK2CEBPGIER3ETV5ITGA2GEMDNAJB9NOVFICDNOGST3GAL6NFIL3IL1BSLC7A1SGIP1SRPK2CEBPBDUSP10C9orf150SLC6A15NCOA7TGIF1RND3CBSNFKBIZSTX3SMOXSAMD4ACLCN7MXD1ADAMTS1SIAH2SQSTM1CCNL1SLC38A1HMOX1SYVN1SLC25A25FZD2ADIPOR2ENC1B3GALNT1PPP1R3CMT1FFADS2ACLYFADS1FASNSLC25A1LPIN1INSIG1LDLRLSSDHCR7SCD

Paper: PMC3835903
